Paper: PMC3621826
Source: Rummagene, which extracts columns of genes from supplementary tables. Genes are given as human symbols even where the study used another organism, and not in the table's order.

Column: pone.0060635.s004.xls-Sheet1-Table_S4_Results_for_individual_biomarkers_in_Feasibility_Stage_2_studies
Caption: reduce the candidate biomarker list to a final set of biomarkers for algorithm development. **Table S4**  Results for individual biomarkers in Feasibility (Stage 2) studies. (XLS)  Click here for additional data file
Genes (83): IL9 CCL3 IL2 HGF IGFBP1 MMP3 IL17A CCL15 IL6R VEGFA CCL7 BGLAP CCL13 CXCL5 RETN SOST MMP2 TNFRSF1B CHI3L1 C5 EGFR ICAM3 NGF IL12B CSF2 TNFRSF8 CSF1 MMP7 VCAM1 FASLG CRP CXCL1 CXCL11 SERPINE1 MMP1 CCL2 SAA1 HP S100A12 TNFSF13B IL18 GDNF TNFSF11 TIMP2 TIMP1 TIMP3 MMP12 CXCL13 ADIPOQ TNFSF12 COMP EGF CCL4 CCL26 THBD TIMP4 MMP8 MMP13 CD40LG IL6 APOA2 CCL5 DKK1 CCL20 TNFRSF11B SLPI ICAM1 IL10 CCL23 CCL11 SPP1 MMP10 AGER EPO LEP KIT CCL18 IL5 CCL17 HSP90AA1 CXCL10 MMP9 CCL22

Column: pone.0060635.s001.xls-Sheet1-Table_S1_Candidate_biomarkers_and_assays_used
Caption: the standard curve, and to minimize serum volume requirements. Tested assays are listed in **Table S1**  Candidate biomarkers and assays used. (XLS)  Click here for additional data file
Genes (85): CCL18 LEP TNFRSF8 EPO TIMP3 CCL3 IL6 C5 THBD SELP SAA1 CCL4 CCL5 IL10 MMP10 CXCL11 CCL2 SERPINE1 MMP13 TNFRSF11B BGLAP CCL7 CCL23 MMP7 CXCL1 NGF MMP1 MMP12 KIT TNFSF11 CCL20 IL5 ICAM1 MMP2 MMP9 IL9 IL18 VEGFA CXCL5 HGF CD40LG MMP3 S100A12 CSF1 CCL17 FASLG CRP RETN EGFR HSP90AA1 TIMP4 MMP8 ADIPOQ CXCL10 TNF CCL11 SELE CCL26 COMP IL2 HP IL6R TIMP1 IGFBP1 SOST TNFRSF1A CCL15 TNFSF14 TNFSF13B ICAM3 TNFRSF1B EGF CXCL13 SELL CSF2 CCL13 TIMP2 SPP1 SLPI GDNF CCL22 DKK1 IL12B AGER TNFSF12

Column: pone.0060635.s002.xls-Table_S2-Table_S2_Details_of_Assays_used_in_Feasibility_studies
Caption: materials including standards. Final sample dilutions, assay precision and measurability limits are reported in **Table S2**  Details of Assays used in Feasibility studies. All summary statistics are presented as the mean values across study plates. 'sample dilution' is the dilution of serum added to the assay after any optimization. 'avg sample CV' is mean % coefficient of variation, calculated using duplicate measurements of all samples on each plate. The Lower Measurability Limit (LML) is the standard of lowest concentration for which all replicates have higher results than all replicates of the blank and all standards of lower concentrations. Successive standards above the LML are eligible to represent the Higher Measurability Limit (HML) so long as all their replicates have higher results than all replicates for standards of lower concentration. The HML is the highest of these eligible standards for which all replicates have lower results than all standards of higher concentrations.(XLS)  Click here for additional data file
Genes (82): IL1B CXCL11 CXCL8 TIMP2 ICAM3 SERPINE1 IL5 SAA1 SLPI FAS IL2 MMP7 TIMP3 CXCL13 CXCL5 CCL18 TNFRSF1A IL4R CCL3 ICAM1 ADIPOQ MMP3 CCL5 NGF KIT EGFR SOST EPO CSF1 MMP1 MMP9 CCL11 THBD VCAM1 S100A12 IL12B CSF2 TIMP1 BGLAP RETN CCL13 MMP2 CCL20 CCL22 IGFBP1 TNFRSF11B EGF IL6 CCL26 MMP8 TNFSF12 VEGFA CXCL10 CCL7 IL10 CCL2 IL18 HSP90AA1 CCL17 GDNF IL9 CRP MMP10 TNF TIMP4 AGER TNFRSF1B COMP TNFRSF8 IL17A HP TNFSF11 SPP1 CCL4 MMP12 IL6R TNFSF13B LEP CCL23 MMP13 IL2RA CXCL1
